Paper: PMC4023593
Gene lists read by software from the paper's tables and supplementary files (Rummagene). Names were converted to human gene symbols, whatever the organism studied; row order is not kept.

Column: 1471-2164-15-263.nxml--Human_gene
Caption: genes associated with disease (see Additional file 2: Table S4 for complete results). Table **1**  Human disease genes putatively associated with copper imbalanceATP7A24AK2COX6B1ATP6V1B1ACACACLCN520VPS33BSLC9A926AP1S2AP4B1AP4M1ARL6ARL13BCOG6AP3B1DHCR7LBR
Genes (17): SLC9A9 DHCR7 ACACA ARL13B AP3B1 AP4B1 COX6B1 ARL6 LBR CLCN5 COG6 AP4M1 VPS33B AK2 ATP7A ATP6V1B1 AP1S2
